Source: Rummagene, which extracts columns of genes from supplementary tables. Genes are given as human symbols even where the study used another organism, and not in the table's order.

Genes (146): AADACL4 ABCC1 ABCC6 ABHD16A ACOXL ADAM12 ADAMTS12 AGER AGPAT1 AGPAT5 AIF1 APOM ARHGAP27 ATF6B BCL2L11 BDP1 BMERB1 BOLA1 C10orf90 C2 CARMIL1 CCDC33 CDH12 CDSN CFB CHST15 CRHR1 CSNK2B CUX1 CXCR4 CYP11A1 DDX19A DEFB1 DEFB136 DOCK1 DPRX EGFL8 EHMT2 EMC10 FABP1 FDFT1 FKBPL FRMPD2 GABBR1 GARIN5A GATA4 GDF10 GDF2 GJA8 GPANK1 GRM5 GTF2B GTF2H4 H2AC1 H2AC21 H2BC1 HERC2 HIP1 HSPB1 KANSL1 KDM4B KRCC1 KYAT3 LCT LRRC38 LSM2 LY6G6F LZTR1 MAPT MARCHF8 MARVELD2 MCCC2 MCM6 MTSS2 MUCL3 MYBPC2 MYH14 NAPSA NEU1 NOTCH4 NR1H2 NSUN4 NUP155 OCA2 OCLN OR2B3 OR2W1 OTUD7B P2RX6 P4HA2 PBX2 PDLIM4 PKN2 POLD1 PPT2 PRAG1 PRRC2A PRRT1 PSORS1C1 RAD17 RBP3 RTN4R SCGN SF3B4 SFTA2 SGMS1 SKIC2 SLC17A4 SLC22A4 SLC22A5 SLC30A5 SLC39A12 SLC44A4 SLC45A2 SMYD1 SNRPN SPPL2C SPRR1A SPRR4 SPRR5 ST3GAL2 SV2A THAP7 THNSL2 THSD7B TJP1 TMEM131 TMEM163 TNXB TRIM27 UBL7 UHRF1 VAC14 VARS1 WDR70 XKR5 YWHAG ZAP70 ZBTB12 ZFAND4 ZNF208 ZNF257 ZNF331 ZNF391 ZNF43 ZNF488
Column: 41598_2025_98272_MOESM2_ESM.xlsx-Table_S2-SYMBOL

Genes (51): AADACL4 ABCC1 ABCC6 ADAMTS12 BCL2L11 BOLA1 CCDC33 CDH12 CUX1 CYP11A1 FDFT1 GATA4 GPANK1 GRM5 GTF2B H2AC1 H2AC21 HERC2 HIP1 KDM4B LSM2 MTSS2 NSUN4 NUP155 OCA2 OR2B3 OR2W1 OTUD7B P4HA2 PDLIM4 PKN2 PRAG1 PRRC2A SCGN SF3B4 SGMS1 SLC22A4 SLC22A5 SLC39A12 SLC45A2 SMYD1 SPRR1A SPRR4 SPRR5 SV2A UBL7 UHRF1 VAC14 WDR70 ZNF208 ZNF331
Column: 41598_2025_98272_MOESM2_ESM.xlsx-Table_S4-Unnamed_8

Genes (35): ABCC1 BCL2L11 CCDC33 CUX1 EMC10 FDFT1 GABBR1 GRM5 GTF2B H2AC1 HERC2 HIP1 MCM6 MTSS2 NOTCH4 NSUN4 OCLN PBX2 PKN2 POLD1 PRAG1 SGMS1 SLC22A4 SLC39A12 SLC45A2 SMYD1 SPRR1A SPRR4 SPRR5 TMEM131 UBL7 XKR5 YWHAG ZNF208 ZNF43
Column: 41598_2025_98272_MOESM2_ESM.xlsx-Table_S5-Unnamed_16

Genes (59): ADPGK ALG12 ANP32A ANXA3 ARIH1 BBS4 BBS9 BCAS3 BMP3 C1orf216 CACNA1C CDH10 CDH12 CELF6 CELSR1 CLSPN COL22A1 COL6A5 COL6A6 COL8A2 CPNE4 CRELD2 CYP3A4 DLGAP3 DUT FGF5 GOLGA6B GRIK1 GSR GXYLT2 HEXA HIGD2B IFT70A LAMA2 MLPH MYLK NARS2 NAV2 NELL1 NRXN3 NXNL2 OR2AK2 PARD3B PDE11A PIM3 PPP2R5E PRKCH RAB17 RGS9 SHQ1 SLC12A1 SLC22A23 THSD7B TMEM202 TMEM232 TSPAN32 TTC39C UBXN8 ZMYM1
Column: 41598_2025_98272_MOESM2_ESM.xlsx-Table_S6-SYMBOL

Genes (38): ARIH1 BBS9 BCAS3 BMP3 CACNA1C CDH10 CELF6 CELSR1 CPNE4 CRELD2 CYP3A4 DUT GRIK1 GSR GXYLT2 HEXA IFT70A LAMA2 MLPH MYLK NARS2 NAV2 NXNL2 OR2AK2 PARD3B PDE11A PIM3 PRKCH RAB17 SHQ1 SLC12A1 SLC22A23 TMEM202 TMEM232 TSPAN32 TTC39C UBXN8 ZMYM1
Column: 41598_2025_98272_MOESM2_ESM.xlsx-Table_S8-Unnamed_8

Genes (35): ADPGK ANXA3 BBS9 BMP3 CACNA1C CDH10 CDH12 CELSR1 COL22A1 COL6A5 COL6A6 CPNE4 CRELD2 CYP3A4 DUT FGF5 GSR GXYLT2 HEXA LAMA2 MLPH MYLK NARS2 NAV2 NELL1 NXNL2 PDE11A PPP2R5E PRKCH RGS9 SLC12A1 SLC22A23 TMEM232 TTC39C ZMYM1
Column: 41598_2025_98272_MOESM2_ESM.xlsx-Table_S9-Unnamed_10

Paper: PMC12022144
